Paper: PMC9684515
Gene lists read by software from the paper's tables and supplementary files (Rummagene). Names were converted to human gene symbols, whatever the organism studied; row order is not kept.

Column: 41467_2022_34689_MOESM5_ESM.xlsx-Figure_2-Figure_2F
Genes (2493): AP4B1, ZNF585B, ZNF566, DRC8, LARP4B, SRGN, ASAP1, IL15, GORAB, HLA-F, MAPRE2, OXR1, ZMYM1, ZNF562, ATG3, GLMN, S1PR4, FLII, LRWD1, SPTLC1, TRIM33, FBXW8, CHCHD3, GMEB1, CPSF2, BRWD1, SSR1, PRR29, ODF2L, YKT6, RCHY1, NUP42, TOMM6, TYW1, PCCA, PHF12, CNN3, FRG2, KMT5B, HMGN1, ZNF398, MEAF6, NDUFV2, PTGFRN, GOSR1, MAPK9, CCDC77, CDKN2AIP, TBC1D5, COPS3, TSLIG1, GNPNAT1, SUPT6H, TADA2A, DAND5, GPX7, RAP1B, ZNF780B, EIF3G, MAP2K4, ANKRD34A, CASP2, METTL18, RFPL1, SET, OTUD6B, TMEM167B, TRIM27, PAN3, ZNF569, SRP14, PPAN, SLC37A3, LHFPL6, EID1, SLC35E3, ZNF426, BLMH, CHERP, CCDC117, YTHDF1, RAB2A, HAX1, ZNF583, YTHDF2, DNAJC11, SOD2, COX16, RWDD1, MKKS, ANKRD39, PMFBP1, PDCD7, TM9SF1, MAP2K5, C6orf120, ZNF567, DNM3, MGST2, KIAA1549, RIOK3, UBE2I, MAX, ZNF155, KANK2, SPPL3, ZSWIM1, LRRC42, CLPX, CWF19L1, PARN, VPS39, GTF2I, HDAC1, HOXA4, VPS37A, UBR1, TNPO3, SMAD3, PTPN2, TOP3B, RRS1, TULP3, ZNF3, SPOCK2, CCDC32, SETDB1, PSME3IP1, ARHGAP12, RPRD2, NECAP1, B4GALT3, ZNF675, WASF2, H2BC18, PABIR1, TUFT1, GLIS1, NSMCE2, NUDC, GOLGA7, USH1G, COP1, ECHDC1, TYK2, CCDC47, TAF2, PHYH, ZNF701, IGF1R, CACNB3, SPDYE3, CERS2, ADNP, TJAP1, CCDC163, TAF1D, UBE2D1, CDC7, PES1, PRKCD, BAG5, IMPDH2, FKBP14, DHDDS, PAFAH1B1, ZNF559-ZNF177, RIMOC1, CYB561D1, EFR3A, PFDN2, ZNF268, ANKRD49, BIVM, RBFA, ZNF18, DUSP5, VEGFA, ATP5F1A, NUDT5, ZNF461, MYBBP1A, BLZF1, FDX2, LAPTM4B, PHF20, GTF2IRD1, RPUSD3, ZNF766, CDC37L1, UBE2Q2, CCN2, MARK3, MYBL1, BLVRB, EIF4E3, TXNL4A, IPPK, IL17RD, WDR82, NF1, CACNA1A, DDX39A, PTEN, CORO1A, PPARA, MGST3, ARPC4, CCNB1IP1, FRA10AC1, POLR3GL, PYCARD, PRRT3, HNRNPC, PMPCB, SURF6, DPH3, UFD1, RHBDL2, CFAP298, GTF3A, HMGA2, ZFAND3, ASPDH, DDI2, TSG101, PSMD12, TMEM43, ITPR1, SRRD, YLPM1, VANGL1, ARLN, HNF4G, NBPF11, DNAJC1, CSDE1, POLE3, HERC4, SKAP2, CSPP1, ILK, PPA2, ELOC, ELOA, AGL, GNPAT, PRIM2, LYPLA1, PDSS2, CCDC62, SLC31A1, GLIS3, TFB2M, CNOT4, ARHGEF3, TTC4, UFC1, ZBTB12, FASTK, ZFYVE9, CRISPLD1, PSMD2, TRIM69, KLHDC3, C8orf76, MRPL36, ADAM11, EBNA1BP2, LEMD3, ZSCAN30, NOP56, ZC3H3, MRPL32, MARCHF9, ZNF790, WDR89, ABR, SNAPIN, IFT81, BACC1, CAST, ARMC1, ULK2, ENTPD5, BRF1, TERF1, AKT1, MED6, TRAF3IP2, POFUT2, HDLBP, EYA3, NRDC, GFRA4, TRMU, LRRC28, ANP32E, SLC25A28, PIGM, EIF3F, RPSA, PHGDH, PPA1, METTL6, ORC5, RPS20, LACTB2, CSH2, ZNF69, UBR5, CAPZA1, NMNAT1, HDGF, SPRY2, MARCHF8, ICAM2, ERCC6, CDC50A, TMEM201, ARPIN-AP3S2, PSMG1, DIAPH1, PIGK, DHRS12, MAGOHB, FBH1, SNX27, CDK5RAP1, WASHC5, IFT25, MED30, NOM1, UROS, WDR37, DPF1, PSMC5, FNTB, ASPH, SLC39A6, ZNF25, SFT2D1, UTP6, ZNF609, S100PBP, ZNF304, ENTR1, FAAH, SLC10A5, HMBOX1, C21orf58, PARP6, KHSRP, CFDP1, ZNF800, PPP2R5C, FDPS, AKAP10, MOV10, RPL37, RNF167, DNAJC15, ZNF829, PAF1, ZNF354A, FGR, FAM32A, CDC42BPB, MBD3L2, RERE, LGI3, DIP2A, UBA3, ARHGAP45, TBCB, HK1, POLR1G, ADIPOR2, C5orf15, MED9, CLN8, DHPS, METTL2B, OPTN, CNOT6, FHIP1B, ABT1, ZNF681, FARSA, KDM6B, RPL8, CDC26, PDCL3, ZNF763, RNASEH2A, URI1, ZNF282, ELOF1, CTDNEP1, RUMY2, MAPKAPK5, TG, NPAT, ZNF808, CRELD1, ZNF691, SLC35A5, UBE3C, PARD6G, SPEN, MACO1, ZNF451, PXK, BRME1, NUDCD1, ZNF227, STX3, RPS14, GOLGA1, PRKAG1, CTSB, SNRNP40, CCDC18, RANBP1, SNAPC3, PREP, BET1, GPATCH4, ZNF793, KLHDC8B, MSTO1, TFG, NEIL2, CHURC1, BAG4, WAC, DLC1, COX19, UBE2V1, C14orf132, SLC25A44, AHCYL1, BRPF3, TTYH1, ZNF558, C1orf216, RAB3IP, PSMA5, DDX6, MATN1, MTRFR, TMEM70, SH3GLB1, CCZ1B, SNW1, RBIS, AFG3L2, PKNOX1, ADPGK, DCAF4, THOC5, SELENOF, B9D1, RIPK2, PITRM1, RNF111, RFX5, SLC39A9, ARL8B, MRPL51, TIGD7, PCDHB14, DNAJC14, PEX11B, PIK3C3, CRNKL1, PCNX1, LCK, ZNF75A, HUS1, RNF146, BFAR, ITPRIPL2, IRAK2, KIF1B, ZNF622, RAB2B, NKD2, ITCH, SLC39A1, PSMA4, SFT2D2, SLC29A3, MKRN2, MMACHC, NIT1, BNIPL, ACBD6, PPP2R2A, MPZL1, UPF3A, BEST2, TRIM37, FAM174B, RALA, FLCN, PSMB4, ELOVL5, ZNF45, FBXO17, RCL1, ZC3HC1, CDR2, ZNF74, ZNF410, PTAR1, RSF1, STEAP1B, AIRIM, ZNF625, ANAPC16, RASA3, ITGB3BP, ETV3, MED31, ZFAND1, PAPOLA, FUBP1, GTF3C6, LCA5L, SEC13, TRIT1, STIL, ZBTB25, IMPA1, ATF6, BTBD9, MAP2K7, DNAJB12, ZNF696, UBR2, LYL1, ANXA11, RHOQ, AKR7A3, TCEANC2, RABGEF1, SF3B6, TRIM45, TMEM209, MPRIP, R3HCC1, KIF13B, PLEKHA8, PHF10, UTP11, ERP44, JRKL, RAD54B, INPP5J, P3H1, TENT4A, DNAJC16, PAXIP1, INTS10, TRMO, POM121C, DUS3L, BTF3L4, RCC1, BRAF, PNRC1, RP9, RPS6, FKBP4, FBXO21, SLC30A4, PTPRE, ABRAXAS2, C8orf34, SMPD2, SLC25A33, VPS33A, DDA1, CERS5, MED4, TM7SF3, CCNY, ZNF841, CDKN2C, CUTC, ADSL, TARBP2, CTCF, BMI1, FOXJ3, AKNAD1, ATPAF2, SEMA6C, KIRREL1, NUP88, HOXA1, BRF2, CRYL1, SCARB2, CYREN, SRP54, CENPQ, CDKAL1, PPFIA1, TNFRSF4, EIF3H, NCAPH, ARHGAP21, VPS72, ADGRV1, PTGR1, DDX31, NSMCE4A, EMG1, AGPAT1, SON, UBE2Q1, HIBADH, SNX9, PCYT1A, RUSC1, KCTD9, IQGAP3, PDGFRA, TPSD1, RPL27A, LRP12, LMAN2L, RLBP1, SIGMAR1, PALM3, HPS1, EDC3, CFAP418, ZNF175, GGCT, CCL24, C9orf78, ZNF350, CRK, RER1, TMEM106B, XPNPEP1, GTPBP2, METTL4, IER3IP1, ZNF614, MRPL2, RPS13, DONSON, ZNF528, MAML2, INTS9, CWC15, EXOC4, CDK11A, UBAP2L, TMEM67, FBXO11, DYRK1A, ZNF623, DNAJA3, GNE, EEF1D, OTULIN, NAPG, COMMD6, CABIN1, COA8, ZNF121, DNTTIP1, PI4K2A, GRHL3, LYAR, ARHGEF11, ZNF577, NFIX, SERBP1, PRR11, TM2D2, ITPRIP, PPIP5K1, ZNF844, HOXA9, PUM3, CDC16, MRPS35, FXN, IFT27, GPHN, MYG1, ABHD5, PRSS36, MINDY1, ANKRD13C, ZNF684, C9orf85, ZNF830, EIF2B1, TTC23, NCBP2, CPSF1, VGLL4, RANBP9, WDR4, ASCC2, NDUFA6, DNAJC25, NKX2-2, TTC1, PRPF38A, CCDC43, POM121, COIL, ZNF791, FIRRM, SNAP47, PPP3CB, CATSPER2, TTLL5, INTS11, NDUFB9, GRK5, RAP2A, SEC61G, WARS2, THRAP3, SIN3A, ZNF653, GOLM1, SLC71A2, SRPK1, PCBD1, NDUFC1, TLK2, METTL2A, CBX3, SRSF10, C5orf22, ZNF70, QDPR, ZNF333, MSRA, ZNF624, ABHD13, RBFOX2, MAPK1IP1L, TTC3, KDM4B, ATG2B, FHAD1, CUL1, GOLGA2, PLPP5, HIVEP2, C1orf56, MKRN1, VIM, CHAF1B, ZNF77, TMEM64, MRPL39, RIOK1, AK2, IFT22, ATXN7L2, JMJD1C, MAP3K12, GGH, GATC, LAMP1, EFNA3, ECI2, RXYLT1, KLHL9, USP4, SAMHD1, ZNF563, UFSP2, BBIP1, ZNF552, XPNPEP3, DCAF15, IPO5, KLC4, MAP4, SMG8, FSAF1, TBP, IPO4, RHEB, CCDC30, HACL1, NOL11, YWHAZ, SLC35E2B, SGMS1, TNRC18, EIF4A2, NSD3, MALT1, RPP38, UQCRB, WDR70, CEPT1, CDC123, TMEM68, CUL4A, APCDD1, SERP2, TRIM8, UBE2D2, SMARCE1, PRDM2, CYB5R5, ZNF783, ATP8B2, TNN, PHF23, VAPB, RTRAF, BEST4, PRDM15, SYF2, LTAP1, USF1, POLR1C, LHX8, TRIM21, LLGL1, NECTIN3, ZNF23, ZNF850, SLC9D1, PTCRA, SLC30A7, DAXX, EIF3B, BTD, KDSR, PSPH, ARMC10, MCM7, RNF141, FOXK1, TMBIM4, SRBD1, PIGP, ZNG1A, ZNF746, ABITRAM, IPO11, RPL30, AKR1C3, EPS15L1, SBNO1, CERK, C22orf23, WDR83, UBE4B, GON4L, PARP2, PATJ, BORCS7, SMARCD3, TIMM22, FBXO9, NAA35, PRRX1, BCL9, PDCD2, AGAP3, FAM177A1, RSL1D1, IGSF8, TWIST1, DDR2, GTF2E2, RTN4IP1, SPECC1, EXOSC10, GPSM3, CXXC1, ANKRD11, TYW3, MRPS14, NFKB2, ZNF440, ARFGAP3, TIMM44, SNX3, OCIAD1, KCTD20, AURKB, ZNF639, IFT57, MRPS18A, DDX19A, NUP85, POP4, RRAGC, PF4V1, LEO1, ZNF229, STK24, CLK2, PCDHGA6, ERLIN2, RAB12, KPNA2, SUGP1, ENY2, TTPAL, MSH6, CANX, LRRC37B, TUBD1, PTGES3, PPOX, ARID1A, MINDY3, EIF2B2, SNAI2, TECR, FAM76A, ERG28, KAT6A, EIF2AK4, VPS26C, CLIP3, VAMP4, BRD9, GPATCH1, WNK1, DAP3, EFNA4, APEX1, ALG2, CARS2, GANC, OXNAD1, HSP90AB1, IFNGR1, CACNG8, PUM1, DERL1, DIPK1A, TXNL1, UBQLN4, SUPT16H, JMJD7, RTL10, GNAS, DCAF7, ZNF823, RABL2B, HPF1, MORF4L1, HINT3, RBMXL1, TMCO1, RRP1, PITPNB, NCOA2, PPP4R3A, ZSWIM7, KRABD3, SYCE2, LRRC1, RBPMS, ENOPH1, SIPA1L3, MYC, PRPSAP2, DYNC1LI2, AIG1, SHLD1, AZIN1, GOLGA5, SYNJ2BP, ARMH3, NNT, LETM2, ZC2HC1A, ATAD1, ILF3, ATP5MF-PTCD1, TAF12, ARIH1, SOX7, INTS3, CHD6, CD164, PARVA, DNAAF2, GNAI2, FBXO43, TPGS2, HECA, FRS3, MFF, KRTCAP2, LRIG1, MRPS17, ZNF473, CDK5RAP2, CMPK1, LANCL2, RAMAC, PTK7, PPP2R5E, TACC2, SEPTIN9, SUCLG2, USP49, LLPH, FBXO32, CLK3, ONECUT3, AQR, MIMS1, XPO7, ELP1, ERH, PA2G4, MAPK7, CHIC2, MEA1, USP6NL, NFYA, PDIA5, PUS7, ZNF362, PFDN4, C7orf33, FBXO38, ZNF230, MFAP1, TRIP11, MATN2, GDPD1, TSTD2, TADA1, SNRPA1, KIF9, FAM107B, HLA-E, CCT3, MEX3A, CDC42SE1, HRH1, NAT1, ATP1A1, HEY1, STYXL1, RSRC2, PABPC1, OSBPL2, CEMIP2, FIGNL1, WTAP, IFT43, APP, DDX27, SAYSD1, PAK1IP1, ACOT13, SLC35E1, ZBED8L, CINP, LMBR1, CDC45, ARNT, KANK3, LSM1, ZNF610, CBX1, DUSP12, CKS1B, CREB3L4, NSMAF, HAUS6, CTHRC1, AP4E1, EFHC1, TINF2, RTBDN, ZNF813, POGK, GOLPH3, CCDC144A, MED7, NDUFS4, ZNF846, DNAJC8, MSRB2, SCYL3, RPF1, KIF5B, ZNF284, SLC2A11, LTA4H, MYO1C, SRD5A1, PRICKLE2, AP3M2, FAM120B, TINAGL1, SKP2, KLHDC10, TRAPPC1, TAF10, SLC20A2, PDLIM1, UIMC1, KEAP1, SARAF, YJU2B, PLD2, HERC2, TIAM1, CHCHD4, SCNM1, IFT52, PIAS3, KLHL27, DCAF8, MPP2, MYOF, RAB8A, LMCD1, HSF2BP, BCL11B, TRIM24, U2AF1L4, CHAMP1, SRRM5, RNF170, TOMM40L, STX16, DIDO1, RPP21, GPR108, RNF8, TSPYL1, CFD, ING1, PCID2, PFDN5, MRPL18, PSAP, MED11, TTF2, MRPL14, HIC2, N4BP2L1, ARFGEF1, SMARCA4, NPTN, ZNF875, CHRAC1, MED21, ZNF34, PSRC1, HDIP1, CC2D1A, CCT8, HS2ST1, TRPM7, RBBP4, TGS1, UBE2H, KDM1A, DCLRE1B, ELP3, GSTM3, C18orf32, ALPL, MRPL15, TGM2, OSGIN2, EAF1, HDGFL3, VSIR, PELP1, NAXE, DLGAP4, TSHR, CD79B, ELAC2, ZFP37, ABCB8, PMP22, SHBG, EXTL2, HIGD1A, DAP, TRIM11, GSPT1, BTBD10, NUP133, PI4KA, FBXW2, FAM216A, CTH, SRRT, CLIP1, SS18L2, PCM1, POLI, NIPSNAP2, RWDD2B, RIC1, DBT, RPL15, ARHGEF40, STARD13, PRPF18, FKBPL, KDM4C, RCOR1, POLR2J, EPC1, YARS1, DPY19L4, FKBP9, ASTN2, CLSPN, TXNDC9, BIRC5, GART, TADA3, TTC33, CHD3, CASP3, POLR2H, TMEM131, HAS2, YARS2, TOR1AIP1, CLCC1, OSTC, NSUN4, NDEL1, PTPRD, TTLL1, C5orf24, ELMO2, EIF2S1, LYSMD1, MCM3AP, MAK16, WIZ, KDM1B, SAT2, SAFB, TPSAB1, RANBP3, METTL25B, TNFRSF1B, BIN3, OSTM1, ARL5B, IQCC, RPL14, ZNF554, DNAJC28, UTP23, PRKRIP1, TSPAN14, RNF31, ZNF704, ZDHHC6, LCP1, WBP11, LHPP, TACC1, RC3H2, ATAD2, ARHGEF7, SLITRK5, ATP5MJ, ZBTB8B, POFUT3, RSPH9, CEBPA, ZNF138, BYSL, TCP11L1, GPR161, MRI1, CAB39L, FLT3, SNUPN, TUSC1, FFAR2, ENSA, JHY, CSGALNACT2, EZH2, PSMG4, OTUD1, APH1A, ISCA1, IRF2, STRAP, UBTD1, LYSMD4, SEC11A, CSNK2A1, HGSNAT, RAB22A, ABCF2, PTPDC1, GLUD1, PDIA4, RPA2, FAF1, TRAPPC8, HMG20A, PPP2R2D, POLR2K, USP33, LMBRD1, ZNF644, PDE6G, PRPF3, DCAF6, YIPF3, FRRS1, ZNF320, PEX19, PRUNE1, FBXO7, MARVELD1, SLIRP, TPT1, YBX1, C12orf60, DDX52, ZNF347, MYH10, COPG2, ANKRD10, MFHAS1, FOXM1, BICD2, NANS, ZNF251, RNF115, PTDSS1, SQLE, ZNF443, CIBAR1, CCDC28A, PTK2, HOXB7, SIKE1, NDUFAF1, DDX55, TARS2, SPIN1, MAPK6, ISG20L2, ATG5, ZNF572, CKS2, SMG5, MED10, ADAM9, VPS45, GPBP1L1, ATP9B, TEAD4, ZHX1, USP42, KIFAP3, ZZZ3, SMG7, MCM3, HPS5, PTPRG, H4C15, ZNF491, TMEM50B, UBE2R2, PPM1M, TBCEL, RPAP2, SLC25A32, VN1R4, PLAG1, ADSS2, STAU1, NDUFAF3, HNRNPR, DUSP28, ENTREP3, LONRF1, SNX14, UNK, DCLK1, ZNF286A, RBM33, DHX32, CARNMT1, EIF4EBP1, ZNF816, C1orf52, SF3B4, EXD2, ZNF177, FBXL20, RIDA, NCBP1, BICD1, RNF139, GTF2F1, ZNF703, RPS24, POLR3F, CENPV, S100A13, CNNM4, DERA, TFDP1, ZMYND11, ZBTB8A, PIP5K1A, DYNLT1, NGDN, WWP1, RAD23A, TUSC3, FOXK2, AATF, SRRM1, EEF2, ZNF415, HSF1, BIRC2, GOLPH3L, TRIM41, NCOA4, BCAS2, WDR59, FLAD1, RPL7, PLPP6, SYNJ1, SIPA1L1, ANKS6, STX18, CTNNA1, ALKBH5, NMD3, SCMH1, ANKRD46, EXOSC1, NUB1, PEX2, TBC1D22B, RBBP6, MEF2D, URB1, ANP32B, C8orf58, TNF, TAX1BP1, BANK1, VTI1A, UBA2, SMAGP, BAZ1B, DCUN1D2, RSBN1, STAU2, CSTF2T, VPS53, LIX1L, NCAPD2, YY1AP1, TSPYL5, GDI2, SEC61B, CDC5L, PTMS, ARHGEF19, SNRPN, TMEM268, AKIRIN1, CRLF3, CREB3, NBPF14, PPIL1, TAF8, LENEP, L2HGDH, UBE2E1, RABEPK, FAM149B1, IARS1, BBS4, NBPF1, SUMF2, AP2M1, AHCYL2, LZIC, OPRK1, ZYG11A, UHRF2, CD52, NRN1, RRP1B, KLHL20, ZNF331, NDUFS6, FAM120AOS, GTPBP8, CRBN, UBE2G2, RNF14, FGD2, LUZP1, NAA50, MIGA1, SLC71A1, CDCA4, SFPQ, POP1, UBIAD1, SLC25A26, DNAJC17, NUP155, CLK4, BTF3, ABI1, CADPS, MRPL9, PRF1, TMEM65, SNRNP200, RPL21, BORCS5, CBLL1, DNTTIP2, ZDHHC3, COX10, PLAU, SF3A3, ZC3H4, CUL7, C18orf21, NCBP3, VPS33B, SEPTIN5, RHOA, PFKP, TOE1, DFFA, ASB13, DCTD, GTF2B, C12orf43, USP7, RDH10, ZNF16, CEP72, GPAT4, PTP4A2, C6orf89, AEBP2, XAB2, UBE2B, PTMA, PIK3R4, TMEM97, UAP1, SND1, TOP1, FAM204A, DPY30, STK35, KIF6, LRRC57, PDCD5, GCC1, ATP5MK, SEMA4C, PRKDC, H2AC18, ZNF250, TOP3A, CLYBL, S100A8, B3GNT4, ACSL1, TIMM9, NASP, PHACTR4, NKIRAS1, ANO10, FBXO45, PTBP2, ACTL6A, TIPRL, ERCC4, PBX1, CEP104, FBXL18, KLC1, ZC3H7B, TSEN15, NIPA2, ZNF44, TRAPPC11, FOXP1, CDK20, CNOT3, NBN, PRDX6, FIZ1, GYG1, POLB, ASAH1, MRM2, DNAL1, ERC1, PHF5A, ANKRD16, SCO1, C9orf40, RPL24, PRPF4, SLC25A17, CCDC90B, RPS6KA5, FAM234B, ALG14, PIP4P2, COMMD8, PSAT1, NOL9, LRRC40, RNF216, ANLN, YWHAE, LONP1, DSCC1, TMEM79, ACP6, TEX10, MSI2, HCK, BPNT2, UBE2O, SMNDC1, NDUFB5, YTHDF3, TATDN2, PIGL, PSMG2, ZCRB1, AGK, CHAF1A, MAGOH, TSC22D1, TMEM160, UBE2V2, THAP1, NKAPD1, PDIK1L, ZNF700, SERAC1, PEX7, NBPF6, ZBED3, NDUFA2, FBXO39, PPP1R2, GPHRA, TRIM16, PPP2R5D, RBM22, MAN1A2, DCAF13, PDLIM2, CTBP2, TMEM267, MAD2L1BP, EVI5, HPSE, TTF1, SUMO2, LEPROTL1, ZNF721, CPNE3, ANKLE1, ACTR10, RLF, ZNF570, NF2, MLF2, NOTCH2, SASS6, GLO1, FBXO42, MBD1, PYGO2, DCP1B, IGLL5, SMYD4, ZNF384, ZNF225, DCTN4, MNAT1, HP1BP3, BRPF1, CIZ1, ZNF302, AKAP8L, LDHB, TMED10, ZNF529, SNAP23, IRX1, SLC25A38, CLN5, BOLA1, ZBTB47, VTI1B, MKLN1, BRD4, VPS13B, HS3ST3B1, FPGT, USP48, USP39, FASTKD4, MRPS21, ST13, IGSF3, TM9SF2, FAM91A1, HECW1, PFAS, ST3GAL3, EIF5, PPIH, SMAD2, NUP214, RPL7L1, ZNF441, EIF1B, TUT4, HES7, GLE1, ACTR3B, SKA2, LSM3, MRPS30, CRTC2, HOOK2, DYNC1LI1, GABPA, RUFY1, GNL2, CIAO1, AKAP8, ZNF511, ST7L, ZNF7, RACK1, MED20, NDUFB8, XPO5, ACADM, FARS2, CEP41, ARPC5, NCOR1, AUTS2, RBM8A, GET1, RRP36, ZNF561, KRABD2, MRPL24, BBS9, SRSF4, TATDN1, CDRT15, TOR1AIP2, NCAPG2, ADGRA2, EIF3E, CTIF, CRCP, RDH11, DENND4A, RAD21, ZNF433, PIGC, PHF20L1, HMGN2, ZNF383, RAD1, SIRPA, RMP64, MLLT11, DROSHA, FBXO25, HMGXB4, ZFP14, TRAPPC10, CEP85, DOCK5, ORC1, RBM23, RASL11A, SCAPER, VIRMA, DTX3, NEURL4, TTC5, SLC22A23, MRPL13, ZNF273, RAP1GAP, PKN2, PPP3CC, JMJD4, SEC14L2, CHD8, METTL13, FBXL3, C8orf48, ZNF687, CEP89, PSMB1, COQ7, ZNF396, DDHD2, ZNF878, ZNF559, PPP2CB, ACE, MAP3K4, ZKSCAN5, PPP1R8, TMEM50A, ELAC1, REV3L, ZNF507, RWDD4, SDK2, NHLH2, PGBD3, IFT38, ECD, CMAS, PAQR7, NCOR2, DDX20, JTB, TCF20, NCSTN, CCNK, CCDC137, USP5, NTAQ1, KDM4A, TMEM165, CCNC, COMMD3, LUC7L2, ZNF707, NXPH4, CDC42, IFIT3, PLPBP, SYDE2, TIMM29, TXLNA, SNX16, L3MBTL2, SNAP29, MDFI, TLE4, ZNF212, C1orf50, UPK3BL1, PCP4, C8orf44-SGK3, RCC2, TAF15, TRPS1, PMS2, CRTAP, PLD6, GZMM, H2BC21, AZI2, PRR22, MAST1, THNSL1, SMCR8, WDR73, SLC4A1AP, XRN2, DERL2, LSM12, DENR, MRPL37, FOXN3, POLE2, BAG3, NANOS3, QNG1, NDUFV3, ZNF839, CDK4, DDX47, WDR77, RB1CC1, EIF2S2, MDM2, NBPF15, BPHL, FBXO30, CUEDC2, CYB5D1, SSBP1, SUB1, ZNF565, ZNF564, VAV1, PAIP2, SEH1L, SUMF1, DEPDC1, PCNP, ATG7, CDYL, ZNF585A, NFKB1, ZBTB10, BNIP3L, H4C14, ITGAE, XRCC6, DYNC1H1, ZNF571, TBCE, HNRNPUL1, TRIR, RBAK, KIFBP, PIAS4, TMEM62, ATP5F1C, ZNF343, CYP2F1, METTL21A, ABCD3, NUDT18, RPL5, DR1, RNF2, SORBS3, GPR18, INSR, SNRPG, STX11, SZT2, SLMAP, WRNIP1, NSMCE3, TRNAU1AP, COX6C, ZNF799, TTC9C, PTK2B, RAE1, FNBP1L, RPL22, ZRANB2, SAP30BP, STX8, ADORA2B, MYL6B, ZNF20, MCUB, PHTF1, PHF2, NRAS, RAI1, GSTO1, PTPN9, NACC1, AGMAT, ZNF557, PRCC, RANBP6, NSUN2, CENPS-CORT, PPHLN1, LRRCC1, MORC3, PEX6, HOOK3, MRPL35, RAB5A, SOX21, POLH, PRAG1, GDAP2, CNBP, PCNT, PIGH, LIN28A, UBQLN1, CHMP7, TBC1D26, TRIM35, DFFB, KHDC4, PCBD2, NBPF3, PANK2, MRTO4, GPR32, ATXN10, MRFAP1L1, DARS2, ILF2, SDHC, VCPIP1, COL22A1, SNRPB2, MRPS10, HEATR6, CENPP, GATAD2B, ZMYND8, PHF11, JAGN1, MON1A, KDELR2, KRI1, PEX3, ZNF223, MARCHF2, NCF1, WDR47, FAM174A, DEDD, UBN1, STK3, GSR, WDR20, ZMYM4, BRAP, LTN1, XRCC3, ZNF484, OCIAD2, OTUD7B, MIS18A, POGZ, PDHB, QTRT1, CCNE1, EIF3I, TRPA1, NAP1L5, SPC24, RPRD1A, CNTRL, PHB2, FUT8, GNAI3, MRPS15, BLTP2, FOXP4, GRK4, PRKAB2, TXNDC5, IK, PRPF6, PARS2, USP25, FAM20B, ZNF862, SP100, MUTYH, NOA1, LDLRAP1, DNAJB6, ALKBH1, SLC22A15, INO80C, HIPK1, FOXE3, GJA9, BRD7, ZFP41, ZNF24, PCBP2, ASB7, SPATA21, IDE, EIF4EBP3, EIF4ENIF1, STXBP6, DRG1, SETD4, EXOC7, PSMD5, TMOD3, BTBD7, ZNF568, RGS3, ZNF669, STAM, DENND2C, GINS1, HSP90AA1, ANP32A, TMEM14A, BLOC1S2, CYFIP1, DYM, RBM15, ZNF439, TOM1L2, ZNF627, C1QL4, NOP2, USP8, DCTN6, NOMO3, DPH5, LST1, RPL32, C1orf174, TUBGCP4, MRPS27, SRD5A3, RPL17, COPA, ARL6IP5, USP14, SLC9A1, TAF4, DDX24, AAGAB, TTC19, GPATCH3, USP34, RWDD3, JAK2, TXNDC12, PSMB2, LRRC47, ST3GAL1, DALRD3, SENP3, IFNAR1, YAP1, FXR2, ZFHX4, MICU1, TRIP4, TMEM220, STARD3NL, TCEA1, NUP50, BRK1, SLC35B2, AARS2, NUP205, ANKHD1-EIF4EBP3, ATF1, ACBD5, RHOBTB2, CARM1, H3C15, NUDT17, PELO, VPS4B, EIF2AK1, ZNF136, CHTOP, EWSR1, ZNF611, PPIL2, ZNF146, MORN1, FCF1, IVD, C19orf53, COPS2, SPECC1L, CREB3L2, RPS23, COPS7A, ZKSCAN3, CCNE2, DIP2C, SUPT5H, ZNF510, ATP6V1E2, AGA, GNG5, SUPT3H, TMEM242, FAM185A, ATP5PB, GGPS1, ZNF160, VPS26A, MRPS28, ATN1, CHD1L, GPATCH8, MLH1, UBE2J2, HLCS, FNTA, BPGM, PARP3, CMC1, CCT5, STN1, RBM18, RRN3, ESS2, PEX14, SPAG7, MTNAP1, USP22, DNM1L, EBAG9, COPS6, TRUB2, NAA30, ZNF318, NAA20, ZNF317, SEC22C, STMN1, FTSJ3, ZCCHC17, RUNX2, ZNHIT6, WDR3, U2AF1, HEBP2, SDC2, LRIG2, AOPEP, EXOC3, ADAR, RDX, SNIP1, MYL12B, USP21, BRIX1, CLDN5, LRRC3, ZNF527, PRR14L, ZNF83, PI4KB, TRAPPC3, RHCE, CCZ1, CCDC42, SLC35B4, LMO4, ZNF786, THEM4, FBXL12, NSRP1, CNOT7, OTUD3, CRYZL1, IRX2, MAPK8, VDAC3, SSR2, HABP4, FAM107A, ZNF649, RBM34, GSTM2, SEC24C, ZNF490, CLDND1, TNRC6B, TP53, EP300, TNFRSF11B, CENPL, ROR2, HOXB13, ZNF616, TMEM54, KICS2, SCFD2, CCDC167, BTBD8, AKIRIN2, KPNA6, SIGLEC1, SSBP3, SLC46A3, XRCC2, GLI3, PWP2, TUBGCP3, ZFP82, TMEM11, RPL26, SCAP, SIM2, UBE2L3, PPP1R3B, FKTN, COG1, SPATA12, PSPN, CYCS, SCAF4, REM1, RMND1, DCK, ITM2B, ZC3H14, YAE1, CDK11B, EDEM1, RAD51B, ZFAND5, HPS4, CCT6A, RAB10, GPSM2, GPS2, CEP350, FIG4, PINX1, KRABD5, TIE1, HNRNPM, HUNK, PAIP1, TRAM1, UBR7, RAB18, CCL28, CACNG7, POLR3C, NBPF4, COPS5, RABEP1, TOMM5, ASH2L, TOX4, NCOA6, NECAB1, WLS, SS18L1, FOXJ1, TCF3, YME1L1, PPP1R7, HS3ST3A1, SALL4, TBC1D9, ZNF266, CLEC16A, GLOD4, CNTROB, TOMM20, RELCH, PMF1, MRS2, EIF2B3, SOWAHC, MIPEP, RCBTB2, KYAT3, CHCHD7, SAFB2, EIF4G3, OSCP1, HNRNPCL1, BUD31, SLC16A1, DECR1, SLF2, SGCB, CEP78, CZIB, ANKMY1, ARHGEF12, ELAVL1, DENND10, RIT1, NAXD, BPTF, ZNF287, ASH1L, PIAS1, RPS6KB1, DHRS7B, ZNF12, ALG3, ING5, CAMK1D, RBM39, BMP2K, PARD3, FAM167B, ZNF367, MESD, RMI1, RBCK1, ADGRL2, YY1, CILK1, UTP3, POGLUT2, MARCHF6, CAMKK1, AHSA1, USP1, TARDBP, INTS8, TMEM63B, CCDC82, UBAC2, LSM5, NDUFS5, ABHD6, GPHRB, DPM1, NOC2L, THOC7, UBR4, FASTKD3, FH, RGS20, CDC27, TNPO2, PSMD4, C8orf33, SDF2, PITPNA, ATP5PF, CDC37, COL24A1, SRF, TSSK3, ANAPC5, SPAG1, PHF21A, FRY, IFT56, UBE2W, ADAP1, RNF214, AGTPBP1, TMEM219, AJUBA, TTI2, NDFIP1, ZNF260, MRPL50, CRPPA, ZNF33B, PTER, ZNF438, FDFT1, CUL2

Column: 41467_2022_34689_MOESM5_ESM.xlsx-Figure_S3-Figure_S3B
Genes (40): IGF1, IGFBP5, BCOR, ATRX, H3-3A, PDGFRA, MDM2, SETD2, FGFR1, EXT2, FBXW7, CHD3, TSC2, CIC, GNAS, PTCH1, ARID2, PIK3CA, DNMT3A, RB1, JAK1, PBRM1, TP53, RBL2, KRT15, IGF2R, EXT1, KDM6A, PALB2, IGF1R, ARID1B, WRN, PTEN, ERBB4, MET, CCND2, NF1, FANCA, SPRED1, CCNE1
